Paper: PMC10541492
Gene lists read by software from the paper's tables and supplementary files (Rummagene). Names were converted to human gene symbols, whatever the organism studied; row order is not kept.

Column: JOH2-65-e12425.nxml--Unnamed_0
Caption: C1C2C3C4C5C6
Genes (5): C2 C3 C4A C5 C6
